Paper: PMC5966354
Source: Rummagene, which extracts columns of genes from supplementary tables. Genes are given as human symbols even where the study used another organism, and not in the table's order.

Column: 13238_2017_Article_394.nxml--Marker
Caption: targets for CART cell-based immunotherapy. Numerous studies have indicated that various surface markers (Table **1**)  Cell surface markers express on CSCsCD133CD90CD47CD44CD24ALDHEpCAM
Genes (5): CD24, CD44, CD47, PROM1, THY1
